Paper: PMC9986671 (part 55 of 57)
Source: Rummagene, which extracts columns of genes from supplementary tables. Genes are given as human symbols even where the study used another organism, and not in the table's order.

Column: 41598_2023_30892_MOESM3_ESM.xlsx-GSE140829-Unnamed_144
Caption: infection (Fig. 1a and Supplementary 1). Pathway Analysis of upregulated genes showed AGE-RAGE and p5**3**  Supplementary Information 3
Genes (26): ABHD5 AKIRIN1 ARAP1 ATP5MC2 CHCHD7 FAM13B GLT8D1 HCLS1 HMGCS1 MTF1 NOP2 NSL1 NSUN5 OGA RPL18A SNRPC STAMBP TOMM20 TOP3A UGP2 VPS18 YY1 ZBTB45 ZCCHC7 ZMAT2 ZNF696

Column: 41598_2023_30892_MOESM3_ESM.xlsx-GSE140829-Unnamed_145
Caption: infection (Fig. 1a and Supplementary 1). Pathway Analysis of upregulated genes showed AGE-RAGE and p5**3**  Supplementary Information 3
Genes (26): ARID5A COQ5 DNAJB6 DPP9 EFTUD2 ENG FAM13B GGPS1 MAPK3 MYH9 NCF4 POR PPM1G QTRT2 RBM4 RPL12 SNRPA SNRPC STK10 STK11IP TLN1 TRAPPC9 TUT1 UBR4 UBTD1 ZMAT2

Column: 41598_2023_30892_MOESM3_ESM.xlsx-GSE140829-Unnamed_146
Caption: infection (Fig. 1a and Supplementary 1). Pathway Analysis of upregulated genes showed AGE-RAGE and p5**3**  Supplementary Information 3
Genes (26): ARHGDIA ATP1B3 BRWD1 EIF4ENIF1 GLYR1 GTPBP1 HES4 KHNYN LANCL1 MCM7 NSFL1C PFN1 PPP2R5E PTGES2 PTPN6 SF3B4 SNRPA STYXL1 UBE2D3 UBR5 USO1 VAC14 VPS53 ZMAT3 ZMAT5 ZNF830

Column: 41598_2023_30892_MOESM3_ESM.xlsx-GSE140829-Unnamed_147
Caption: infection (Fig. 1a and Supplementary 1). Pathway Analysis of upregulated genes showed AGE-RAGE and p5**3**  Supplementary Information 3
Genes (27): AHNAK BRI3 CLPTM1 CSNK1G1 DYNLT2B EPHB6 GTPBP4 H2BC12 H4C3 HCFC1R1 KHNYN LIAS MAP2K5 MCM7 MEGF9 NOP2 RAB24 RBM4 RBPJ RPS2 RPS3A STK10 TMEM115 TMTC4 UBE2E1 WDR1 WIPI1

Column: 41598_2023_30892_MOESM3_ESM.xlsx-GSE140829-Unnamed_148
Caption: infection (Fig. 1a and Supplementary 1). Pathway Analysis of upregulated genes showed AGE-RAGE and p5**3**  Supplementary Information 3
Genes (28): AKIRIN2 ARHGDIA BIN3 CCDC77 CDR2 CHMP1A DBP DBT ESS2 FOXO1 INSIG1 KDELR1 LIG3 LIMK2 MYH9 NFKBIB OSBP PPP4R1 RAB5C RPS29 SAMD4B SF3A1 UBC UBE2E1 UBP1 VPS72 WDR1 ZMAT5

Column: 41598_2023_30892_MOESM3_ESM.xlsx-GSE140829-Unnamed_149
Caption: infection (Fig. 1a and Supplementary 1). Pathway Analysis of upregulated genes showed AGE-RAGE and p5**3**  Supplementary Information 3
Genes (27): AKIRIN1 ALDOA ANKRD12 COQ8B DBT H4C8 HCFC1R1 IDH3B IDH3G KHNYN KRCC1 LAPTM5 NUP98 PFDN5 PI4KA POLR2H RASSF5 RPL10A RPS3A SGTA SLC38A10 STARD3 STK24 THRAP3 UBAP2 WDR5 ZCCHC7

Column: 41598_2023_30892_MOESM3_ESM.xlsx-GSE140829-Unnamed_150
Caption: infection (Fig. 1a and Supplementary 1). Pathway Analysis of upregulated genes showed AGE-RAGE and p5**3**  Supplementary Information 3
Genes (28): ATP6V1H BUB3 COQ8B CRYL1 DCP1A FAM53B KHDC4 KHNYN LIG3 MUL1 NAGLU OGA PRPF31 RPL28 SCLY SEC16A SLC35A2 THRAP3 TNPO2 TRAF2 UBP1 UBR5 UGP2 VEZT ZNF282 ZNF302 ZNF655 ZNF668

Column: 41598_2023_30892_MOESM3_ESM.xlsx-GSE140829-Unnamed_151
Caption: infection (Fig. 1a and Supplementary 1). Pathway Analysis of upregulated genes showed AGE-RAGE and p5**3**  Supplementary Information 3
Genes (27): ABCF2 AKIRIN2 BRWD1 BUB3 CAPZB DVL2 EPHB1 H2BC12 H4C3 HPCAL1 KRCC1 LIG3 METRNL NFKB2 PANK2 PEF1 PHKB POU2F1 PTP4A3 RBSN RFC1 SERF2 SLC35A3 SLC39A1 SMAD7 TECPR2 TRPC4AP

Column: 41598_2023_30892_MOESM3_ESM.xlsx-GSE140829-Unnamed_152
Caption: infection (Fig. 1a and Supplementary 1). Pathway Analysis of upregulated genes showed AGE-RAGE and p5**3**  Supplementary Information 3
Genes (27): AKIRIN1 ARL3 ATP5ME BAD BCL2L12 BTBD7 BUB3 CASP9 CLASP1 COPS6 COQ3 DGCR2 DNAJA1 DNAJB6 GGPS1 MAEA MATR3 PHOSPHO2 PI4KA PTPRC RFX1 RPL18A SLC5A6 SRA1 TLE3 ZMYM3 ZNF143

Column: 41598_2023_30892_MOESM3_ESM.xlsx-GSE140829-Unnamed_153
Caption: infection (Fig. 1a and Supplementary 1). Pathway Analysis of upregulated genes showed AGE-RAGE and p5**3**  Supplementary Information 3
Genes (25): AMD1 ARRDC3 BCL6 CGGBP1 CHKB CTSA DNAJC9 KDM4B MATR3 NCK1 NFE2L1 NFKBIB NSDHL PHKB PI4KA POLDIP3 RAB24 RPS8 THADA TTYH3 VRK3 XPO4 ZCCHC7 ZDHHC24 ZNF655

Column: 41598_2023_30892_MOESM3_ESM.xlsx-GSE140829-Unnamed_154
Caption: infection (Fig. 1a and Supplementary 1). Pathway Analysis of upregulated genes showed AGE-RAGE and p5**3**  Supplementary Information 3
Genes (25): DYNLRB1 GBA2 H2BC12 H2BC5 IDH3B JPT1 MAFG MAP3K11 MYD88 MYNN NGDN NOP2 NSMCE4A PPHLN1 PTPN18 RAB1B RCOR3 RPS6 SLC25A3 SUCLG2 THOC5 UBTD1 USP32 WDR53 ZNF668

Column: 41598_2023_30892_MOESM3_ESM.xlsx-GSE140829-Unnamed_155
Caption: infection (Fig. 1a and Supplementary 1). Pathway Analysis of upregulated genes showed AGE-RAGE and p5**3**  Supplementary Information 3
Genes (25): ABTB1 CCDC124 CDK2AP2 FAM234A GBF1 GGPS1 HNRNPL KDM5C MAFF MAPK1 MCM7 MEAF6 MRPL4 NGRN NOP2 NSL1 PIK3CG RNF41 RPS14 SEMA4D SGSH THOC5 TMEM121B ZMAT3 ZNF830

Column: 41598_2023_30892_MOESM3_ESM.xlsx-GSE140829-Unnamed_156
Caption: infection (Fig. 1a and Supplementary 1). Pathway Analysis of upregulated genes showed AGE-RAGE and p5**3**  Supplementary Information 3
Genes (24): ATP5MC2 AVL9 CCDC59 CSNK1G1 DBP DNAJC8 EHD4 GBF1 HSPH1 JPT1 LIAS LMF2 N4BP2L2 NCK1 POU2F1 RAB11B RPS16 THOC6 TP53INP2 UBC UCK2 WDR1 ZNF646 ZNF775

Column: 41598_2023_30892_MOESM3_ESM.xlsx-GSE140829-Unnamed_157
Caption: infection (Fig. 1a and Supplementary 1). Pathway Analysis of upregulated genes showed AGE-RAGE and p5**3**  Supplementary Information 3
Genes (25): AIG1 ARF3 ATG2A ATP6V1H CASP2 CEP164 DVL2 HYAL2 LEPROT MEGF9 NAP1L4 P2RX7 PMM1 POLR2A RAD9A RHBDD1 RPL18A RPLP1 SCYL1 SH2D3C SLC25A11 SNRPC ZBTB45 ZNF623 ZNHIT3

Column: 41598_2023_30892_MOESM3_ESM.xlsx-GSE140829-Unnamed_158
Caption: infection (Fig. 1a and Supplementary 1). Pathway Analysis of upregulated genes showed AGE-RAGE and p5**3**  Supplementary Information 3
Genes (22): ARAP1 ARID4A COQ8B CS DIAPH1 H2AC21 HAUS8 KIF1B LONP1 LRRC8B MCM7 P2RX1 PPP1R12C RAB11B RAB1B REL RPS6KB1 SNRPA TRAPPC9 TUBA1C VPS72 ZNF623

Column: 41598_2023_30892_MOESM3_ESM.xlsx-GSE140829-Unnamed_159
Caption: infection (Fig. 1a and Supplementary 1). Pathway Analysis of upregulated genes showed AGE-RAGE and p5**3**  Supplementary Information 3
Genes (23): BIRC3 C2CD2L CCDC77 CDK2AP2 H2AC20 HCFC1R1 HNRNPC IDH3B IKBIP MAGIX NDUFA1 NSFL1C NSL1 NUCKS1 PI4KA PTPN23 SERTAD1 SLC38A12 SMAP1 SPG21 THRAP3 UBR5 UCK2

Column: 41598_2023_30892_MOESM3_ESM.xlsx-GSE140829-Unnamed_160
Caption: infection (Fig. 1a and Supplementary 1). Pathway Analysis of upregulated genes showed AGE-RAGE and p5**3**  Supplementary Information 3
Genes (23): ACTL6A AHCYL2 ARF3 ATP1B3 ATP5MC2 CHCHD7 DDAH2 EIF4A2 GBA2 LMF2 MAP2K7 NAGPA OGFR POLR2L RBPJ SCAND1 SH3BP1 TADA3 TLN1 TUBA1C VAC14 ZDHHC12 ZNF761

Column: 41598_2023_30892_MOESM3_ESM.xlsx-GSE140829-Unnamed_161
Caption: infection (Fig. 1a and Supplementary 1). Pathway Analysis of upregulated genes showed AGE-RAGE and p5**3**  Supplementary Information 3
Genes (22): BCAP31 EIF4A1 EPHB6 KCTD2 KDELR1 LEPROT MAPK3 MCM7 POLR2A PRPF6 PSMA4 PTGDS RBM4 RPLP1 RRP12 SLC35A2 TNPO2 VAC14 ZDHHC16 ZDHHC3 ZFYVE27 ZNF830

Column: 41598_2023_30892_MOESM3_ESM.xlsx-GSE140829-Unnamed_162
Caption: infection (Fig. 1a and Supplementary 1). Pathway Analysis of upregulated genes showed AGE-RAGE and p5**3**  Supplementary Information 3
Genes (24): CCDC59 CCNL1 CIC CSTF2 DBP DNAJB6 EIF4A1 ELMO2 H2AC21 H2BC5 HAUS8 KDM4B KEAP1 KIF26B LSP1 NSUN5 POLDIP3 RFX1 RILPL1 RUNX1 TMEM41A TNPO2 WIPI1 ZDHHC24

Column: 41598_2023_30892_MOESM3_ESM.xlsx-GSE140829-Unnamed_163
Caption: infection (Fig. 1a and Supplementary 1). Pathway Analysis of upregulated genes showed AGE-RAGE and p5**3**  Supplementary Information 3
Genes (22): ADSL AHCYL2 CASP2 CDC42EP3 COQ10B EML4 FHOD1 H2BC12 H2BC5 HAUS8 KEAP1 METTL9 OSGEP SGTA TCIRG1 TLN1 TPT1 TRIOBP ZCCHC7 ZDHHC3 ZNF747 ZRANB2

Column: 41598_2023_30892_MOESM3_ESM.xlsx-GSE140829-Unnamed_164
Caption: infection (Fig. 1a and Supplementary 1). Pathway Analysis of upregulated genes showed AGE-RAGE and p5**3**  Supplementary Information 3
Genes (24): ADSL ADSS2 ARHGEF40 CCNL1 CLASP1 DNAJC8 DPP3 ELAC2 FAM53B GBF1 H2AC20 HTT LARS1 NCOR2 PSME3 RPS25 RPS3A SCLY STYXL1 UBC VEZT VPS53 ZDHHC6 ZFPM1

Column: 41598_2023_30892_MOESM3_ESM.xlsx-GSE140829-Unnamed_165
Caption: infection (Fig. 1a and Supplementary 1). Pathway Analysis of upregulated genes showed AGE-RAGE and p5**3**  Supplementary Information 3
Genes (22): CBX8 CEBPA DCP1A DOK2 MRPL55 MTF1 RAB11B RASSF2 RPS14 RPS27A RWDD1 SEC63 SLC35A2 TRAF7 TUBA1C UBC UGCG UQCRC1 VAC14 YDJC ZBED5 ZNF747

Column: 41598_2023_30892_MOESM3_ESM.xlsx-GSE140829-Unnamed_166
Caption: infection (Fig. 1a and Supplementary 1). Pathway Analysis of upregulated genes showed AGE-RAGE and p5**3**  Supplementary Information 3
Genes (21): ACER3 ANKIB1 ANKZF1 CBX3 CCDC77 DNAJC5 EXOC4 FADD FRAT1 IDH3G INTS4 JPT1 MAPK1 MEAF6 MEGF9 PDS5A REPIN1 SEC63 TECPR2 TRAF7 ZFP1

Column: 41598_2023_30892_MOESM3_ESM.xlsx-GSE140829-Unnamed_167
Caption: infection (Fig. 1a and Supplementary 1). Pathway Analysis of upregulated genes showed AGE-RAGE and p5**3**  Supplementary Information 3
Genes (22): ADSS2 BANP BUB3 CAMTA2 CBX8 CCDC59 COTL1 DNAJC9 IKBIP KIF20B MDH1 MICALL1 MYNN POLR1E RBBP4 RCOR3 RHBDD1 RPS16 SLC44A1 SUPT4H1 TOMM70 UBN1

Column: 41598_2023_30892_MOESM3_ESM.xlsx-GSE140829-Unnamed_168
Caption: infection (Fig. 1a and Supplementary 1). Pathway Analysis of upregulated genes showed AGE-RAGE and p5**3**  Supplementary Information 3
Genes (21): ACTL6A CEPT1 CETN2 CHMP2A COQ5 DEF8 DNAJC9 HES4 INTS11 LONP1 PIK3R5 RAB24 RPRD2 SAMD4B SLC35A2 SPTLC2 SRA1 SUPT4H1 TAB1 UNC93B1 VASP

Column: 41598_2023_30892_MOESM3_ESM.xlsx-GSE140829-Unnamed_169
Caption: infection (Fig. 1a and Supplementary 1). Pathway Analysis of upregulated genes showed AGE-RAGE and p5**3**  Supplementary Information 3
Genes (22): CCDC124 CEBPZ CHMP1A CHMP2A DENR DHX15 DYNLRB1 GATAD1 H2BC5 INTS5 LARS1 NSL1 PARP16 RABAC1 RNGTT RPLP1 SERBP1 SIRT2 SNRPA1 TOMM70 ZNF503 ZNFX1

Column: 41598_2023_30892_MOESM3_ESM.xlsx-GSE140829-Unnamed_170
Caption: infection (Fig. 1a and Supplementary 1). Pathway Analysis of upregulated genes showed AGE-RAGE and p5**3**  Supplementary Information 3
Genes (22): ADCK5 BRWD1 CASP9 HYAL2 KIF1B LONP1 MAEA MDH1 MICAL1 MRPL32 NKTR PANK4 PEX5 QSOX1 RAB20 REPIN1 RPS12 SLC35A3 TOP3A UBAP2 ZFYVE27 ZMAT2

Column: 41598_2023_30892_MOESM3_ESM.xlsx-GSE140829-Unnamed_171
Caption: infection (Fig. 1a and Supplementary 1). Pathway Analysis of upregulated genes showed AGE-RAGE and p5**3**  Supplementary Information 3
Genes (21): ACADM ARRDC3 ATP6V0E1 CBX8 CD14 DNAJA1 DNAJB6 EML4 LRP10 NAA20 NDEL1 NKRF NSD3 PMPCB POLR2H PPHLN1 RPS3A SAMD4B TECPR2 VEZT ZNRD2

Column: 41598_2023_30892_MOESM3_ESM.xlsx-GSE140829-Unnamed_172
Caption: infection (Fig. 1a and Supplementary 1). Pathway Analysis of upregulated genes showed AGE-RAGE and p5**3**  Supplementary Information 3
Genes (22): ARRDC3 ARSB CD47 CEBPZ DCTN1 DNAJA1 DYNLRB1 EIF4ENIF1 FAM234A KDM5C MINK1 PANK2 POR PSME3 PTPN18 SGF29 SH3KBP1 SLC39A3 THRAP3 UBAP2 UPF2 VPS33B

Column: 41598_2023_30892_MOESM3_ESM.xlsx-GSE140829-Unnamed_173
Caption: infection (Fig. 1a and Supplementary 1). Pathway Analysis of upregulated genes showed AGE-RAGE and p5**3**  Supplementary Information 3
Genes (21): ARL3 BRWD1 CD63 CEBPZ DDX23 HES4 HSPH1 INTS4 KIF13B KPNA1 MLF2 MRPS18C RBM4 RNGTT RPS14 SERTAD2 STK40 TLE3 TLN1 UBE2D3 UPF1

Column: 41598_2023_30892_MOESM3_ESM.xlsx-GSE140829-Unnamed_174
Caption: infection (Fig. 1a and Supplementary 1). Pathway Analysis of upregulated genes showed AGE-RAGE and p5**3**  Supplementary Information 3
Genes (21): CDK2AP2 CS EXOSC4 HDAC10 LIAS LRRC46 PDLIM7 PPP2R5E RBM4 RPRD2 RPS14 RPS6KA3 SCAND1 SCNM1 SH3GLB1 SPTLC3 STK10 THADA TIPE2 TMEM185B USP5

Column: 41598_2023_30892_MOESM3_ESM.xlsx-GSE140829-Unnamed_175
Caption: infection (Fig. 1a and Supplementary 1). Pathway Analysis of upregulated genes showed AGE-RAGE and p5**3**  Supplementary Information 3
Genes (21): BCAP31 BEX2 DBP H2AJ KHDC4 KRCC1 METTL9 OSBP PGAM1 QSOX1 RPL18A RPS14 RPS16 RTN3 SERTAD1 STAMBP TAF15 UBE2E1 UCK2 VASP ZCCHC24

Column: 41598_2023_30892_MOESM3_ESM.xlsx-GSE140829-Unnamed_176
Caption: infection (Fig. 1a and Supplementary 1). Pathway Analysis of upregulated genes showed AGE-RAGE and p5**3**  Supplementary Information 3
Genes (20): CD53 KLHL12 LONP1 MAPK14 MRPL42 MYH9 NUAK2 PEF1 PPP2R5E RAB11B RPL18A RPS16 SBNO2 SCAND1 SIRT7 SNRPC TFEB YIPF3 ZNF609 ZRANB2

Column: 41598_2023_30892_MOESM3_ESM.xlsx-GSE140829-Unnamed_177
Caption: infection (Fig. 1a and Supplementary 1). Pathway Analysis of upregulated genes showed AGE-RAGE and p5**3**  Supplementary Information 3
Genes (22): ARL3 ASB6 CCT7 COMMD3 DBT DENR ENHO FRAT1 LONP1 NGDN POLDIP3 PSMA4 RHOG RPS25 SUCLG2 TARDBP TATDN3 TTPAL TUBA1C VPS8 ZNF655 ZNF668

Column: 41598_2023_30892_MOESM3_ESM.xlsx-GSE140829-Unnamed_178
Caption: infection (Fig. 1a and Supplementary 1). Pathway Analysis of upregulated genes showed AGE-RAGE and p5**3**  Supplementary Information 3
Genes (20): CAPN7 CAPZB CASP2 FADD INTS11 LAT2 NGRN PACSIN2 PIGA RBM45 RBSN RPL18A RPS12 SNRPA THADA UGP2 VAV1 YIPF3 ZNF830 ZZZ3

Column: 41598_2023_30892_MOESM3_ESM.xlsx-GSE140829-Unnamed_179
Caption: infection (Fig. 1a and Supplementary 1). Pathway Analysis of upregulated genes showed AGE-RAGE and p5**3**  Supplementary Information 3
Genes (21): ARNT BANF1 BUB3 DNTTIP1 FOXO1 IFT38 IL17RA PPP1CA PPP2R5D RAB5C RBM27 RPS29 RSBN1 RUNX1 SLC22A4 TLN1 TMEM106B UPF2 ZNF646 ZNF780B ZRANB2

Column: 41598_2023_30892_MOESM3_ESM.xlsx-GSE140829-Unnamed_180
Caption: infection (Fig. 1a and Supplementary 1). Pathway Analysis of upregulated genes showed AGE-RAGE and p5**3**  Supplementary Information 3
Genes (22): ACAT1 ALDOA BANF1 DCP1A FXR1 GATAD1 HES4 INSIG1 JMJD6 MYH9 NSUN5 POR PPP1R12B PRPF6 RFX1 RPL5 SEC22C STK40 STXBP2 TMEM70 YWHAB ZZZ3

Column: 41598_2023_30892_MOESM3_ESM.xlsx-GSE140829-Unnamed_181
Caption: infection (Fig. 1a and Supplementary 1). Pathway Analysis of upregulated genes showed AGE-RAGE and p5**3**  Supplementary Information 3
Genes (22): ATP2A3 BCL7B CD59 CORO7 CSTF2 CYBA H2BC12 KDM4B MYD88 NKTR PSME3 RPL32 RPS25 SLC44A1 TLN1 TMEM185B TUT1 UBR4 WAS ZBTB45 ZCCHC7 ZNF623

Column: 41598_2023_30892_MOESM3_ESM.xlsx-GSE140829-Unnamed_182
Caption: infection (Fig. 1a and Supplementary 1). Pathway Analysis of upregulated genes showed AGE-RAGE and p5**3**  Supplementary Information 3
Genes (22): ATP2A2 CBX8 CCT5 EIF4A2 LIAS MAP4K4 MLF2 MMUT MRPL4 OSCAR RNASEK RPL36 SLC38A10 TTLL4 TWF2 UGP2 WASHC2C WTAP ZBTB40 ZNF277 ZNHIT3 ZZZ3

Column: 41598_2023_30892_MOESM3_ESM.xlsx-GSE140829-Unnamed_183
Caption: infection (Fig. 1a and Supplementary 1). Pathway Analysis of upregulated genes showed AGE-RAGE and p5**3**  Supplementary Information 3
Genes (20): BAD BANF1 BUB3 CAMLG CHD4 CWC15 DAPK2 DGUOK DVL2 EIF4A1 GORASP1 KLHL12 PRPF31 PSMC4 RPS29 SCNM1 SH3BP1 STYXL1 ZNF644 ZNHIT6

Column: 41598_2023_30892_MOESM3_ESM.xlsx-GSE140829-Unnamed_184
Caption: infection (Fig. 1a and Supplementary 1). Pathway Analysis of upregulated genes showed AGE-RAGE and p5**3**  Supplementary Information 3
Genes (21): AKIRIN1 ARHGEF40 CAMTA2 DCP1A DGCR2 DIAPH1 FAM13B GATAD1 HNRNPH1 INPP5D JPT1 KDM4B MYNN PEX5 RAB3GAP1 RPS27A TMEM121B TOP3A UNC13D ZDHHC6 ZRANB2

Column: 41598_2023_30892_MOESM3_ESM.xlsx-GSE140829-Unnamed_185
Caption: infection (Fig. 1a and Supplementary 1). Pathway Analysis of upregulated genes showed AGE-RAGE and p5**3**  Supplementary Information 3
Genes (21): ABR AIDA ARNT CDK2AP2 CHMP2A CLK1 CREB1 HSPH1 ITPRIP JPT1 PIM2 PRMT3 RPS25 SERBP1 SRA1 TAF15 TP53INP2 TRAPPC9 VPS8 ZDHHC3 ZGPAT

Column: 41598_2023_30892_MOESM3_ESM.xlsx-GSE140829-Unnamed_186
Caption: infection (Fig. 1a and Supplementary 1). Pathway Analysis of upregulated genes showed AGE-RAGE and p5**3**  Supplementary Information 3
Genes (19): ACVR1B CCNL1 COIL COQ8B COTL1 DOK3 HSD17B10 KPNA1 METTL9 NME2 PPP2R5E RBM42 SCRT1 SERF2 TOMM70 UBAP2 VASP YWHAE ZNF623

Column: 41598_2023_30892_MOESM3_ESM.xlsx-GSE140829-Unnamed_187
Caption: infection (Fig. 1a and Supplementary 1). Pathway Analysis of upregulated genes showed AGE-RAGE and p5**3**  Supplementary Information 3
Genes (21): AIDA ANAPC7 ATP2A2 CDK2AP2 CNOT3 H2AC21 KIF3B MBOAT7 PDLIM7 RAB11B RAB3IP RBM45 RPS25 RPS3A SHISA5 SLC25A29 SRA1 STK11IP SUPT4H1 UBE2D3 XPO4

Column: 41598_2023_30892_MOESM3_ESM.xlsx-GSE140829-Unnamed_188
Caption: infection (Fig. 1a and Supplementary 1). Pathway Analysis of upregulated genes showed AGE-RAGE and p5**3**  Supplementary Information 3
Genes (21): ABRAXAS2 ADK ARID5A ARL3 BCL11A BUB3 CHMP1A CSTB CTCF CYFIP1 EIF4A1 EIF4ENIF1 GATAD1 MAFF NSDHL OSGEP RPL35 TATDN3 TMEM41B TOP3A ZZZ3

Column: 41598_2023_30892_MOESM3_ESM.xlsx-GSE140829-Unnamed_189
Caption: infection (Fig. 1a and Supplementary 1). Pathway Analysis of upregulated genes showed AGE-RAGE and p5**3**  Supplementary Information 3
Genes (21): DAPK2 DDX55 ELMO1 H2AC20 KDELR1 KRCC1 LRRCC1 MAP3K11 MATR3 NGDN NPL OSGEP RPS25 RPS29 RTTN STK10 TOMM70 TRIM8 YWHAB ZBED5 ZDHHC16

Column: 41598_2023_30892_MOESM3_ESM.xlsx-GSE140829-Unnamed_190
Caption: infection (Fig. 1a and Supplementary 1). Pathway Analysis of upregulated genes showed AGE-RAGE and p5**3**  Supplementary Information 3
Genes (21): ADCK5 ATP2A3 BCL2L12 C5AR1 CALCOCO1 CREB1 H2BC5 HNRNPH1 HPRT1 INTS5 KEAP1 KHDC4 KPNA1 LARS1 NKRF RBM15B RFX2 RPL22 SLC2A13 SRA1 TOP3A

Column: 41598_2023_30892_MOESM3_ESM.xlsx-GSE140829-Unnamed_191
Caption: infection (Fig. 1a and Supplementary 1). Pathway Analysis of upregulated genes showed AGE-RAGE and p5**3**  Supplementary Information 3
Genes (20): AIDA ANAPC7 ANKHD1-EIF4EBP3 COIL GATAD1 INTS4 ITPK1 MCM7 NLRP6 PSRC1 RFX1 RHOG RIC8A STARD3 UBTD1 ZBED5 ZBTB17 ZCCHC7 ZDHHC12 ZFP1

Column: 41598_2023_30892_MOESM3_ESM.xlsx-GSE140829-Unnamed_192
Caption: infection (Fig. 1a and Supplementary 1). Pathway Analysis of upregulated genes showed AGE-RAGE and p5**3**  Supplementary Information 3
Genes (19): AATF ARL3 ATP5ME FHIP2B HMGCL INTS4 NGDN NOP2 PLCB3 PPHLN1 PPP1R12B PRDX4 PTGES2 SIRT2 TAF15 UBC UBTD1 VAV1 XPO4

Column: 41598_2023_30892_MOESM3_ESM.xlsx-GSE140829-Unnamed_193
Caption: infection (Fig. 1a and Supplementary 1). Pathway Analysis of upregulated genes showed AGE-RAGE and p5**3**  Supplementary Information 3
Genes (21): ALDOA CAMLG FLII GLB1 HS1BP3 MTX1 MTX3 NLRP3 PDLIM7 PEPD PIGA RBSN RCOR3 RPL41 SEC22C THADA TRIM8 TSPAN4 UBC UBTF ZDHHC16

Column: 41598_2023_30892_MOESM3_ESM.xlsx-GSE140829-Unnamed_194
Caption: infection (Fig. 1a and Supplementary 1). Pathway Analysis of upregulated genes showed AGE-RAGE and p5**3**  Supplementary Information 3
Genes (21): ACAT1 ASAH1 CBX8 DHX15 DNASE1L1 DSTYK FKBP15 GGPS1 GTF3C1 HDHD2 HSPH1 LPCAT4 MEGF9 MPST MTX3 PRMT3 RAB11FIP5 RPL4 SCNM1 TAF15 TUT1

Column: 41598_2023_30892_MOESM3_ESM.xlsx-GSE140829-Unnamed_195
Caption: infection (Fig. 1a and Supplementary 1). Pathway Analysis of upregulated genes showed AGE-RAGE and p5**3**  Supplementary Information 3
Genes (21): ABI1 AIDA ARHGAP27 ASAH1 ASB6 CETN2 CLP1 COMMD3 CS CTSA CUX1 GBF1 LANCL1 MRPL55 NDUFA8 NFE2L1 NME2 OGA PSME3 RPL12 TOMM20

Column: 41598_2023_30892_MOESM3_ESM.xlsx-GSE140829-Unnamed_196
Caption: infection (Fig. 1a and Supplementary 1). Pathway Analysis of upregulated genes showed AGE-RAGE and p5**3**  Supplementary Information 3
Genes (21): AHNAK CGGBP1 CWC27 DHX15 EFTUD2 HNRNPH1 MS4A13 NR4A2 PIGS PLRG1 POU2F1 RABAC1 RCOR3 RPL30 SERTAD1 SMAP2 STIM1 UBTD1 ZDHHC24 ZNF644 ZNFX1

Column: 41598_2023_30892_MOESM3_ESM.xlsx-GSE140829-Unnamed_197
Caption: infection (Fig. 1a and Supplementary 1). Pathway Analysis of upregulated genes showed AGE-RAGE and p5**3**  Supplementary Information 3
Genes (20): ABI1 ARHGAP30 ARHGDIA CBX3 CCDC127 ERP44 H2AC21 MDH1 NCK1 NRM RAB11B RNF115 RPL22 SEC24C SERTAD2 STK40 TATDN3 TOMM6 TRAF7 TTPAL

Column: 41598_2023_30892_MOESM3_ESM.xlsx-GSE140829-Unnamed_198
Caption: infection (Fig. 1a and Supplementary 1). Pathway Analysis of upregulated genes showed AGE-RAGE and p5**3**  Supplementary Information 3
Genes (20): AAAS ABHD2 ARHGDIA ARID4A CASP8 GPR108 H2AC20 HCFC1R1 HYAL2 LPCAT4 PSMC4 RHBDD1 RPL35 SCAND1 SERTAD1 SIGMAR1 SMAP1 SYTL1 TOMM20 ZNF513

Column: 41598_2023_30892_MOESM3_ESM.xlsx-GSE140829-Unnamed_199
Caption: infection (Fig. 1a and Supplementary 1). Pathway Analysis of upregulated genes showed AGE-RAGE and p5**3**  Supplementary Information 3
Genes (17): ABHD12 ANGEL2 ANKRD12 COQ5 EFTUD2 ENHO ESS2 KIF1B NSFL1C RPL28 SLC38A12 TMEM41B TRPC4AP TSC2 UBAP2 YIPF3 ZBTB40

Column: 41598_2023_30892_MOESM3_ESM.xlsx-GSE140829-Unnamed_200
Caption: infection (Fig. 1a and Supplementary 1). Pathway Analysis of upregulated genes showed AGE-RAGE and p5**3**  Supplementary Information 3
Genes (20): ABHD5 ACADM ACTL6A DIAPH1 DNAJB6 FBL GPSM3 GYG1 KIAA0319L LIG3 LRRC8B MRPL33 OSBP RBM27 RIC8A RSBN1 SHISA5 TARDBP YDJC ZFP1

Column: 41598_2023_30892_MOESM3_ESM.xlsx-GSE140829-Unnamed_201
Caption: infection (Fig. 1a and Supplementary 1). Pathway Analysis of upregulated genes showed AGE-RAGE and p5**3**  Supplementary Information 3
Genes (21): ARHGDIA COQ3 EIF4A1 LNPK LYPLA2 MATR3 MUL1 POLR2A PPTC7 PREB PRPF6 RBM25 RPL41 RPS3A RSBN1 S100A11 SIRT2 TNFRSF12A TRAF6 ZMAT2 ZNF548

Column: 41598_2023_30892_MOESM3_ESM.xlsx-GSE140829-Unnamed_202
Caption: infection (Fig. 1a and Supplementary 1). Pathway Analysis of upregulated genes showed AGE-RAGE and p5**3**  Supplementary Information 3
Genes (21): AHCYL2 ANKRD10 ARAP1 BANF1 CHMP2A CLIP2 DBN1 ELMO1 H2BC5 HCFC1R1 NSUN5 PEF1 PIGA RP9 RPL41 SUPT4H1 TRIP6 UBC YWHAB ZCCHC7 ZNF503

Column: 41598_2023_30892_MOESM3_ESM.xlsx-GSE140829-Unnamed_203
Caption: infection (Fig. 1a and Supplementary 1). Pathway Analysis of upregulated genes showed AGE-RAGE and p5**3**  Supplementary Information 3
Genes (19): ATP2A2 ATP5ME ATP6V1H BRWD1 CCDC59 CD63 FGR GPR108 LIG3 MATR3 NEMP1 OGG1 RTN3 SEMA4C SYPL1 TUT1 ZCCHC7 ZMAT5 ZNF668

Column: 41598_2023_30892_MOESM3_ESM.xlsx-GSE140829-Unnamed_204
Caption: infection (Fig. 1a and Supplementary 1). Pathway Analysis of upregulated genes showed AGE-RAGE and p5**3**  Supplementary Information 3
Genes (21): ABCG1 ADRM1 ATP5MC2 BCL7B CEBPZ CHERP DSTYK GLYR1 HTT KLHL12 LONRF3 NFKB2 NOP2 OSGEP POU2F1 REL SERTAD1 STYXL1 THRAP3 TRPC4AP ZBED4

Column: 41598_2023_30892_MOESM3_ESM.xlsx-GSE140829-Unnamed_205
Caption: infection (Fig. 1a and Supplementary 1). Pathway Analysis of upregulated genes showed AGE-RAGE and p5**3**  Supplementary Information 3
Genes (20): ABHD5 ABRAXAS2 ANO10 BCKDHB CBX3 CNOT7 INTS5 LARS1 NECAB2 NOP2 PRPF6 RBM4 SASH3 SERTAD2 SF3B4 SLC25A3 SMAD7 TPT1 TRIM8 ZMAT2

Column: 41598_2023_30892_MOESM3_ESM.xlsx-GSE140829-Unnamed_206
Caption: infection (Fig. 1a and Supplementary 1). Pathway Analysis of upregulated genes showed AGE-RAGE and p5**3**  Supplementary Information 3
Genes (19): CCDC127 CWC15 DBP DIAPH1 GLMN GPR132 MATR3 MDH1 MMUT MRPL4 PLEKHA2 RGS14 RPL12 RPS14 SGPL1 TAB1 TADA3 TMEM123 TSPAN4

Column: 41598_2023_30892_MOESM3_ESM.xlsx-GSE140829-Unnamed_207
Caption: infection (Fig. 1a and Supplementary 1). Pathway Analysis of upregulated genes showed AGE-RAGE and p5**3**  Supplementary Information 3
Genes (21): ADAP1 BCLAF1 COQ5 DHFR2 DIAPH1 DYM DYNLT2B FRAT1 GPAA1 H4C3 HCLS1 LEF1 MIB2 PI4KA RPS3A SAMD4B TBC1D2 UTP6 YWHAE ZCCHC7 ZNF646

Column: 41598_2023_30892_MOESM3_ESM.xlsx-GSE140829-Unnamed_208
Caption: infection (Fig. 1a and Supplementary 1). Pathway Analysis of upregulated genes showed AGE-RAGE and p5**3**  Supplementary Information 3
Genes (21): ANKIB1 BRWD1 CDS2 CHMP2A CLASP1 COASY CTSA DDAH2 MAFG NCK1 NFKBIB PLCB2 POU2F1 PPP1CA PSRC1 RBM25 RPS18 RPS2 TECR TMEM59 UBC

Column: 41598_2023_30892_MOESM3_ESM.xlsx-GSE140829-Unnamed_209
Caption: infection (Fig. 1a and Supplementary 1). Pathway Analysis of upregulated genes showed AGE-RAGE and p5**3**  Supplementary Information 3
Genes (20): AATF ATP2A2 CBX3 CCDC124 FHOD1 KDM5C MAFF MDH1 MVD PPP1R12B RBBP4 SAP130 STAP1 TANK THRAP3 TRAM1 UBAP2 USP32 WTAP ZNFX1

Column: 41598_2023_30892_MOESM3_ESM.xlsx-GSE140829-Unnamed_210
Caption: infection (Fig. 1a and Supplementary 1). Pathway Analysis of upregulated genes showed AGE-RAGE and p5**3**  Supplementary Information 3
Genes (21): AATF ARID3A CAPN7 CASP8 CBX8 DIAPH1 GATAD1 GOLGA1 H2BC12 LAPTM5 MRFAP1L1 PNRC2 PPP1R12C RBM23 RNPEPL1 RPS8 SAMD4B SGSH SH3KBP1 YY1 ZNRD2

Column: 41598_2023_30892_MOESM3_ESM.xlsx-GSE140829-Unnamed_211
Caption: infection (Fig. 1a and Supplementary 1). Pathway Analysis of upregulated genes showed AGE-RAGE and p5**3**  Supplementary Information 3
Genes (21): ALOX5AP ARHGAP27 ARHGEF40 ATP5MC2 BCKDHB BRWD1 DBP DHX15 GOLGA1 GTF3C1 HINT3 LONP1 NDEL1 PNKP PPP2R5E RNF38 RNF41 RUVBL2 TM9SF1 TMEM59 UGP2

Column: 41598_2023_30892_MOESM3_ESM.xlsx-GSE140829-Unnamed_212
Caption: infection (Fig. 1a and Supplementary 1). Pathway Analysis of upregulated genes showed AGE-RAGE and p5**3**  Supplementary Information 3
Genes (21): ABI1 ARHGAP25 DBT HES4 HMGCL MINK1 NDUFB5 OSBP PSMC4 RBBP4 RBM4 RGS10 SCYL1 SRRM4 TAF15 TTPAL USP32 ZFPL1 ZGPAT ZMYM3 ZNRD2

Column: 41598_2023_30892_MOESM3_ESM.xlsx-GSE140829-Unnamed_213
Caption: infection (Fig. 1a and Supplementary 1). Pathway Analysis of upregulated genes showed AGE-RAGE and p5**3**  Supplementary Information 3
Genes (21): ARAP1 ARHGAP30 ATP5MC2 COMMD3 CYBA DBT GLMN JMJD6 PIM2 PRCC PSMC1 PYCARD RBM42 RPS3A SEMA4C SERTAD1 TAF15 TBKBP1 TIPE2 TOMM70 XRN1

Column: 41598_2023_30892_MOESM3_ESM.xlsx-GSE140829-Unnamed_214
Caption: infection (Fig. 1a and Supplementary 1). Pathway Analysis of upregulated genes showed AGE-RAGE and p5**3**  Supplementary Information 3
Genes (21): CD59 CDK2AP2 CHERP LRP10 NDRG1 PEF1 PFDN5 PNRC2 RBM4 RPL35 RPS3A RPS6 SERBP1 SGF29 SSBP4 TAF6 THRAP3 TLN1 TSC22D3 TTLL12 ZBTB40

Column: 41598_2023_30892_MOESM3_ESM.xlsx-GSE140829-Unnamed_215
Caption: infection (Fig. 1a and Supplementary 1). Pathway Analysis of upregulated genes showed AGE-RAGE and p5**3**  Supplementary Information 3
Genes (18): ARB2A ARL3 CAMTA2 CASP9 DBP DGUOK GTF2F2 MGAT4B PRMT3 RBM45 RBPJ RTTN SCAND1 THRAP3 TP53INP2 TRAF2 VAC14 ZNF696

Column: 41598_2023_30892_MOESM3_ESM.xlsx-GSE140829-Unnamed_216
Caption: infection (Fig. 1a and Supplementary 1). Pathway Analysis of upregulated genes showed AGE-RAGE and p5**3**  Supplementary Information 3
Genes (19): ANKHD1-EIF4EBP3 CAMK2D CCT5 DBP FADD NUAK2 PFDN5 RPL30 RPS3A SAP130 SCAND1 SEC24C STIM1 TFEB THADA UGP2 YWHAE YY1 ZFYVE27

Column: 41598_2023_30892_MOESM3_ESM.xlsx-GSE140829-Unnamed_217
Caption: infection (Fig. 1a and Supplementary 1). Pathway Analysis of upregulated genes showed AGE-RAGE and p5**3**  Supplementary Information 3
Genes (19): BANP CASP8 CCT7 EIF4A1 ERF FOXO1 H2BC12 KHDC4 MIB2 MRPS18C RBM27 RHOG RPL28 RPL32 RUVBL2 SNRPB2 STK11IP THRAP3 VAC14

Column: 41598_2023_30892_MOESM3_ESM.xlsx-GSE140829-Unnamed_218
Caption: infection (Fig. 1a and Supplementary 1). Pathway Analysis of upregulated genes showed AGE-RAGE and p5**3**  Supplementary Information 3
Genes (19): ATP2A2 CCT5 GPR108 GPSM3 JMJD6 MAPK1 MYD88 NME2 PMPCB RBSN RNF115 RPA2 RPS6KB1 SEMA4C SINHCAF SS18L2 VPS26B ZDHHC3 ZFYVE27

Column: 41598_2023_30892_MOESM3_ESM.xlsx-GSE140829-Unnamed_219
Caption: infection (Fig. 1a and Supplementary 1). Pathway Analysis of upregulated genes showed AGE-RAGE and p5**3**  Supplementary Information 3
Genes (20): ADRM1 BCL7B BUB3 CCNL1 FKBP1A HES4 KDM6B KHDC4 MAFG MUL1 NFE2L1 PRMT3 RFX1 RHOQ RPL36 RPL41 RPS29 STARD3 TMTC4 YIPF3

Column: 41598_2023_30892_MOESM3_ESM.xlsx-GSE140829-Unnamed_220
Caption: infection (Fig. 1a and Supplementary 1). Pathway Analysis of upregulated genes showed AGE-RAGE and p5**3**  Supplementary Information 3
Genes (19): ARAP3 CREB1 FZD2 H4C8 LARS1 MAPK3 OSCAR PACS2 PEF1 PNRC2 PSME3 RBM15B RBPJ RPA2 RPL35 RWDD1 SGPL1 SLC25A3 TADA3

Column: 41598_2023_30892_MOESM3_ESM.xlsx-GSE140829-Unnamed_221
Caption: infection (Fig. 1a and Supplementary 1). Pathway Analysis of upregulated genes showed AGE-RAGE and p5**3**  Supplementary Information 3
Genes (20): ADCK5 ALDOA ARAP1 BCL11A CGGBP1 CUX1 CYLD DPAGT1 FKBP15 KDM4B MRPL4 MRPS18C MVD PSMD1 PTPN23 RBSN RTN3 RTTN THADA WTAP

Column: 41598_2023_30892_MOESM3_ESM.xlsx-GSE140829-Unnamed_222
Caption: infection (Fig. 1a and Supplementary 1). Pathway Analysis of upregulated genes showed AGE-RAGE and p5**3**  Supplementary Information 3
Genes (18): CAPN7 CCDC124 CORO7 DCP1A DCTN1 DNTTIP1 LSP1 MAP4K5 NCK1 PFDN5 PFN1 PHF12 PRPF31 RPL22 SGTA SLC68A1 ZNF277 ZNF668

Column: 41598_2023_30892_MOESM3_ESM.xlsx-GSE140829-Unnamed_223
Caption: infection (Fig. 1a and Supplementary 1). Pathway Analysis of upregulated genes showed AGE-RAGE and p5**3**  Supplementary Information 3
Genes (18): AATF ANKHD1-EIF4EBP3 BANF1 GTF3C1 H3C12 ITM2B NGRN OSTC PNKP RIOK3 SCD SCLY SLC5A6 SRA1 TOMM6 TSEN34 YDJC ZNF282

Column: 41598_2023_30892_MOESM3_ESM.xlsx-GSE140829-Unnamed_224
Caption: infection (Fig. 1a and Supplementary 1). Pathway Analysis of upregulated genes showed AGE-RAGE and p5**3**  Supplementary Information 3
Genes (19): ACVR1B CAPZB CDS2 DDX41 FADD GALNT10 GTF3C5 HINT3 HYAL3 KLHL12 LAPTM5 MYNN NGDN NUCKS1 PSME3 RPL29 TOMM70 UNC93B1 VAC14
